Paper: PMC2972244
Gene lists read by software from the paper's tables and supplementary files (Rummagene). Names were converted to human gene symbols, whatever the organism studied; row order is not kept.

Column: 1476-4598-9-275.nxml--Gene_Symbol
Caption: percentage of genes described as present on the GeneChips for the 48 h and 7**2**  List of genes in the p53-p21 pathway upregulated following Sp1 knockdownP53AIP1SERPINE1 (PAI)PPM1D (WIP-1)CDKN1ADDB2APAF1SESN1PMAIP1 (NOXA)FASCCND1CCND3SCOTINsesn3CCNG1CYCSPTENCHK1SIAH1SFN (14-3-3σ)CCNE1SERPINB5 (Maspin)THBS1 (TSP1)BBC3 (PUMA)
Genes (15): APAF1, CCND1, CCND3, CCNE1, CCNG1, CDKN1A, CHEK1, CYCS, DDB2, FAS, PTEN, SESN1, SHISA5, SIAH1, TP53AIP1
